Paper: PMC13735173
Source: Rummagene, which extracts columns of genes from supplementary tables. Genes are given as human symbols even where the study used another organism, and not in the table's order.

Column: BNEO_NEO-2026-001043-mmc1.pdf-4-MYO1G
Genes (42): ANO4, ARF3, C1R, CA11, CCDC180, CDK18, CDKN1A, CLYBL, CSRNP1, DEPP1, EEF1AKMT3, ERCC6L2, GABRE, GPR162, HERC6, HOXA3, IFITM3, KRTAP2-3, LAP3, LCTL, MAN1A1, MTMR7, MUC1, NR4A2, OSBPL10, PARP14, PDK4, PFKFB2, PPP1R13L, PROS1, RIGI, SPR, ST14, STAP2, STING1, TCN2, TLR3, TNFSF10, VSIR, XAF1, XDH, ZNF219

Column: BNEO_NEO-2026-001043-mmc1.pdf-5-PLSCR1
Genes (37): AMOT, ARRDC4, BTN3A3, C1RL, C2, CA14, CASP4, CORO1B, CTSZ, CXCL5, FGD6, GAB3, GPR160, GPX3, HLA-DRA, IFI6, IFIT3, IFITM1, INPP5J, ITGA7, PTGR2, RHPN1, RTP4, SAMHD1, SLC25A28, SMTNL1, STAT2, TIGD4, TLCD4, TLDC2, TP53INP1, TSHZ2, TTC22, UBA7, WASF1, YPEL2, ZNF692

Column: BNEO_NEO-2026-001043-mmc1.pdf-6-TLR9
Genes (41): ANKEF1, ARHGAP42, BATF2, BHLHE41, C5AR1, CARD16, CCDC150, CHSY1, CIMAP1B, CLSTN2, CMPK2, COL11A2, CRHBP, DDX60, DDX60L, GLIS3, GPX1, HERC5, HIPK2, HLA-DMB, ID1, IFIT2, IFITM2, IL18BP, IRF4, KLF15, MIXL1, MX1, NHSL1, OASL, PRDM1, PVR, RAB30, RSAD2, SEMA4A, SLC15A3, SLC25A42, TRIM22, TRPV3, TTC39B, ZNF284

Column: BNEO_NEO-2026-001043-mmc1.pdf-7-RASGRP1
Genes (35): BMP8B, CD180, CIB2, CYTIP, DPY19L2, EMB, FHIT, FILIP1, GPD1L, GRIN2D, IFI44, IL2RG, IRF7, ITGAL, ITM2A, KCNIP2, LRFN3, MEF2D, N4BP3, NDNF, OR13A1, PCED1B, PIM2, PLAAT4, PNOC, PRG4, PYCARD, RALGPS2, RDH5, SAMD10, SAMSN1, SAT1, SAV1, SCAMP5, ST6GAL1

Column: BNEO_NEO-2026-001043-mmc1.pdf-9-DNPH1
Genes (42): ADORA2A, AKAP5, AMPD1, ARHGAP19, ARHGAP4, ARHGDIB, ATP2A3, CCDC159, CNTRL, DOK3, EPHB3, FAAH2, GMPR, GRIK5, H3C10, HSPA1A, HSPA6, IGSF8, IL16, KCNN3, LAG3, LRATD2, MAP4K1, MYCT1, NEDD9, NHLRC4, NUP210, OMA1, P2RY6, PEX5L, PPP1R16B, PRKCD, PTPN7, RAB40B, S1PR4, SEMA4D, SHISA2, SYNGR3, SYTL3, TET1, TSTD1, UBE2QL1

Column: BNEO_NEO-2026-001043-mmc1.pdf-10-IGDCC4
Genes (10): CCDC167, CCDC85C, CD79B, CPNE5, DCPS, FAM228B, FCER2, FOS, RPS6KL1, TMEM238
